Source: Rummagene, which extracts columns of genes from supplementary tables. Genes are given as human symbols even where the study used another organism, and not in the table's order.

Genes (22): ABCA3, ACTA2, AGER, CCL21, FOXF1, FOXJ1, GRP, HOPX, KRT14, KRT5, LYVE1, MUC5AC, MUC5B, NKX2-1, PECAM1, SCGB1A1, SOX2, SOX9, TP63, TUBA4A, TUBB3, VIM
Column: v1.xml--REAGENT

Paper: PMC9202574
